Source: Rummagene, which extracts columns of genes from supplementary tables. Genes are given as human symbols even where the study used another organism, and not in the table's order.

Genes (16): CXCL8, CSF1, CXCL10, CCL3, CCL1, CXCL11, CCL2, IL10, CCL19, TREM1, CXCL12, CCL8, CCL5, CCL7, CCL21, CXCL9
Column: 10456_2020_9766_MOESM1_ESM.docx-0-Gene
Caption: Supplementary file1 (DOCX 1436 KB)

Paper: PMC8292274
